Paper: PMC8574964
Source: Rummagene, which extracts columns of genes from supplementary tables. Genes are given as human symbols even where the study used another organism, and not in the table's order.

Column: CTM2-11-e633-s001.xlsx-S8-Group
Caption: analyses were performed as described, 25 , 39 using RPL27 for normalisation, except for NDUF**S2**  Tables S1–15  Click here for additional data file
Genes (128): NTF3, FGFR3, TNFSF15, IL10, PTH, IL20, CCR6, IL18, IL16, CXCR4, SCT, RSPO1, SEMA3C, LEP, CD40, CXCR1, IL27, PMCH, OSM, NGF, SEMA5A, RNASE2, ARTN, TNFSF10, INS, IL22, GIP, CCR4, MDK, STIM1, ADM, TNFRSF9, SEMA4A, CSF3, CCR10, NMB, FGFR1, IL3, PRL, CCR7, TEK, CX3CR1, RETN, IL13, IL31, CTF1, IL7, NTRK2, GNRH1, FGFR2, CXCR5, CCR9, EPO, LIF, TNFSF13B, FGFBP1, TNFRSF8, CCR1, IL4, CSF1, CNTF, TNFSF11, VEGFA, SEMA3F, GAL, FLT3, THPO, HGF, IL15, TRH, TSLP, SEMA4D, TNF, MICU1, GFRAL, PRLH, SEMA3B, IL5, IL17A, TLR4, CCR5, CCR3, CRH, IL6, CSF2, IGF1R, CXCR3, ACKR3, GDNF, IGF2R, CCN2, CD36, PSPN, CLCF1, ACKR4, MIF, CD70, CCR8, GHRH, PLOD1, IL2, TNFSF12, KIT, EPHA1, SST, CCK, TNFRSF4, PTN, MLN, GCG, FGFR4, CXCR6, LTA, NTF4, BRD2, AMHR2, PGF, IL9, CXCR2, IL21, TNFSF14, IL33, IL1A, TNFRSF18, CCR2, IL11, AGER, FAS

Column: CTM2-11-e633-s001.xlsx-S8-Receptor
Caption: analyses were performed as described, 25 , 39 using RPL27 for normalisation, except for NDUF**S2**  Tables S1–15  Click here for additional data file
Genes (110): AMHR2, FGFR1, KIT, CXCR1, NTRK3, GHRHR, FSHR, IGF2R, CD74, APLNR, MET, PRLHR, TNFRSF12A, CCR9, CSF1R, IL12RB1, TNFRSF13C, CXCR4, AGER, IL18R1, NPY2R, PLXNB3, EPHA1, FAS, CD27, IL21R, ACKR4, FGFR3, CSF3R, TLR4, INSR, LEPR, IL36R, MPL, CXCR5, CD36, FZD9, CRLF2, CD40, CCR7, TSHR, PRLR, ITGB1, IL4R, CXCR3, ACVRL1, CCR4, NMBR, ACKR3, PLXNB1, TNFRSF9, CX3CR1, FZD4, FZD10, CD4, IL9R, RYK, FLT3, CXCR2, CCR10, ALK, CXCR6, IL33R, CCR1, FZD6, GIPR, MCHR1, ERBB2, PLXNC1, LTBR, FGFR2, IL3RA, CCR2, FZD7, IL7R, IL5RA, IFNGR1, GNRHR, IGF1R, TRHR, FZD5, XCR1, GFRA3, FZD1, TNFRSF18, TNFRSF8, EGFR, FZD2, PLXNB2, LILRB2, FGFR4, PROKR1, SCTR, CAP1, GPR35, CCR3, CCR6, CCR8, GHSR, EPOR, TNFRSF4, TEK, CCR5, NTRK2, MLNR, GHR, GCGR, LHCGR, FZD3, FZD8

Column: CTM2-11-e633-s001.xlsx-S8-Ligands
Caption: analyses were performed as described, 25 , 39 using RPL27 for normalisation, except for NDUF**S2**  Tables S1–15  Click here for additional data file
Genes (94): SEMA3C, IL15, CXCL12, IL10, HGF, TNFSF12, MLN, SEMA7A, IL22, FLT3LG, TNFSF11, IL4, CD70, IL21, GHRL, FASLG, EPO, PGF, SCT, IL13, PYY, IL2, LEP, NGF, GIP, CXCL17, PROK1, TNF, TRH, TNFSF13B, KITLG, CSF3, GCG, TNFSF10, TNFSF15, CD40LG, MIF, CNTF, THPO, TNFSF9, CTF1, CCL20, PRL, OSM, IL3, CLCF1, TNFSF14, IL11, ADIPOQ, TNFSF4, CCL25, MDK, GDF15, TSLP, SEMA4D, IL5, IL16, PMCH, ARTN, CX3CL1, LIF, IL7, PTN, IL31, GHRH, WNT2, POMC, IL23A, EFNA1, APLN, INS, IL6, CXCL13, CCN2, SEMA5A, CXCL16, NTF4, IL33, AMH, IFNG, TNFSF13, CSF2, IL9, SEMA4A, PRLH, IGF2, NMB, PSPN, TNFSF18, RETN, ANGPTL4, BDNF, TNFSF8, NTF3

Column: CTM2-11-e633-s001.xlsx-S10-Gene
Caption: analyses were performed as described, 25 , 39 using RPL27 for normalisation, except for NDUF**S2**  Tables S1–15  Click here for additional data file
Genes (284): WNT9A, IL10, GAS6, SEMA3D, S100A3, THBS1, WNT7B, LTB, CCL2, BMP2, S100A11, S100Z, SLIT2, TNFSF10, CCL23, PTN, TAFA5, CXCL12, NRG4, WNT4, PDGFD, EPGN, CMTM1, FGF18, WNT11, CKLF, RSPO4, FGF1, IL17D, S100PBP, NDP, POMC, EFNB2, SLIT3, BMP3, CXCL8, EREG, HDGF, FGFBP2, NGF, NRG1, CCN2, CCL28, EDN2, WNT5A, WNT5B, ANGPTL6, SEMA4F, GRN, CXCL16, IL24, APLN, S100A12, BMP6, DLL4, IL11, GDF11, CD70, WNT2B, CXCL6, CCL14, S100A6, PROS1, BMP8B, CXCL11, CCL18, IL18BP, CHGB, GREM2, CCL5, LEFTY1, PSPN, FST, IL16, SEMA3F, SEMA7A, ANGPT1, ARTN, BMP7, SFRP2, TNFSF13, SEMA5B, ADM2, TNFSF4, GDF15, CXCL9, FAM3C, CXCL10, CCL7, RLN2, S100A9, GFER, XCL1, HBEGF, EFNA3, SEMA4C, S100P, S100A10, EFNA1, UCN, CCL13, IGFBP5, XCL2, TSLP, IL12A, FSTL1, CMTM8, GDF1, GDF9, CMTM4, EFNA5, TNFSF14, ADIPOQ, BMP4, GDF6, MDK, PROK1, FDCSP, RETN, CMTM6, CNTF, CCL17, S100A2, IGF1, EFNA4, FGF10, THPO, FSTL3, SPARC, GHRL, S100A8, NMB, GMFG, SEMA6A, MIA, IL34, SPP1, FGFBP1, TGFB3, NRG2, SEMA6D, CXCL1, EDN1, LHB, KITLG, PDGFC, FAM3B, CTF1, CCL26, IL20, S100A13, NRTN, IL1RN, CRHBP, GDF5, JAG1, CORT, TAFA3, SEMA4G, FGF2, FGF9, THBS2, CMTM3, INHBB, CCL4L2, CSF1, DLL1, FGF7, PTHLH, HGF, ANGPTL4, S100A16, SEMA5A, CX3CL1, TNF, THBS4, S100A7, VEGFB, THBS3, GNRH1, VEGFC, S100B, EFNB1, EFEMP1, ADM, IL33, SEMA4D, BDNF, IGFBP2, CCL21, ANGPTL7, RSPO3, IL7, S100A1, TNFSF13B, CCL20, TGFB2, FGF5, DLL3, SEMA3A, SFRP4, OSM, INHA, SEMA3E, INHBA, CSF3, IL18, CXCL3, GKN1, IL27, IGFBP4, NENF, CXCL14, CXCL2, CCL19, SST, FBRS, SEMA4B, STC2, IGFBP1, NTF4, TNFSF8, SEMA4A, LEP, STC1, IGFBP3, IGFBP6, GIP, LIF, BTC, IL1B, S100A5, MIF, VEGFA, CCL4, LEFTY2, SEMA6B, CXCL13, WNT3, CMTM7, IGF2, WNT10A, IL6, PDGFA, PGF, CXCL5, TGFA, TNFSF15, AREG, EBI3, TAFA2, WNT10B, EFNB3, S100A4, CCL8, IGFBP7, WNT7A, IL15, CCL22, SEMA3G, SFRP1, GREM1, PDGFB, ANGPTL1, TNFSF12, TNFSF9, TRH, JAG2, CCL3L1, DKK1, SEMA6C, FLT3LG, CLCF1, IL23A, GMFB, IL32, IL1A, SEMA3C, OGN, CCL3, RSPO1, CXCL17, ANGPTL2, IFNE

Column: CTM2-11-e633-s001.xlsx-S11-Unnamed_0
Caption: analyses were performed as described, 25 , 39 using RPL27 for normalisation, except for NDUF**S2**  Tables S1–15  Click here for additional data file
Genes (94): S100A7, GIP, NDP, LIF, BMP3, WNT10B, IL12A, BTC, CCL23, PGF, IGF1, WNT11, IL20, CCL3, CD70, THBS4, WNT4, MDK, NRTN, EDN2, FLT3LG, LHB, CXCL17, S100A12, ANGPTL7, TSLP, FGF10, LEFTY2, RSPO1, PROK1, LTB, CXCL9, ANGPT1, GREM1, XCL1, CCL14, TNFSF9, VEGFB, THBS2, IL6, CCL3L1, CCL5, WNT7B, CXCL12, IL1RN, TRH, EFNB3, EBI3, IL24, TNFSF8, CCL17, WNT7A, XCL2, OSM, IL10, WNT3, CXCL11, NMB, IL23A, S100A4, CCL4, SST, GDF15, SFRP1, CXCL13, CCL4L2, S100A8, SEMA3G, ADIPOQ, SEMA4D, TNFSF4, CXCL1, IL33, CCL2, LEP, RETN, HBEGF, EDN1, NGF, IGFBP1, FGF1, FGF5, CCL22, CXCL10, S100B, PDGFB, BDNF, TNFSF14, NRG1, IL27, INHBA, GDF1, CCL8, FGF9

Column: CTM2-11-e633-s001.xlsx-S12-Gene_ligand
Caption: analyses were performed as described, 25 , 39 using RPL27 for normalisation, except for NDUF**S2**  Tables S1–15  Click here for additional data file
Genes (122): IL1A, SST, WNT11, WNT7A, FGF2, S100B, IL15, BMP3, IGFBP6, S100A11, RSPO3, MIF, IL10, S100A7, IL27, IGF1, PGF, EFNA1, EFNB2, OSM, INHBB, CNTF, DLL1, EFNA5, INHBA, NRG2, SEMA3E, ADIPOQ, INHA, CXCL11, BTC, DLL4, RETN, ADM, EFNA3, FGF7, EFNB1, MDK, IGF2, CCN2, SEMA4D, IL1RN, POMC, SFRP1, S100P, IL1B, WNT10B, GAS6, PROS1, S100A6, GDF9, SFRP4, ANGPTL4, WNT4, IGFBP1, PTHLH, NRG1, S100A2, WNT5A, LIF, FGF9, AREG, IGFBP7, CXCL12, ADM2, S100A8, DKK1, JAG2, SEMA3F, HGF, FSTL1, GDF1, TNFSF15, S100A1, FGF10, SEMA3D, IL24, BMP7, VEGFB, TNFSF10, JAG1, IL6, TGFB2, SEMA3C, EFEMP1, BMP6, GDF5, FGF18, IGFBP3, RSPO1, SFRP2, FGF5, VEGFA, VEGFC, EREG, WNT3, BMP2, S100A9, SEMA3A, GREM1, WNT10A, TGFA, IL11, TNF, TNFSF12, WNT2B, S100A13, FGF1, IGFBP2, GDF11, SEMA4C, BMP4, HBEGF, PTN, LEFTY2, S100A4, TGFB3, IGFBP4, SLIT2, SLIT3, IGFBP5, FST

Column: CTM2-11-e633-s001.xlsx-S13-Gene
Caption: analyses were performed as described, 25 , 39 using RPL27 for normalisation, except for NDUF**S2**  Tables S1–15  Click here for additional data file
Genes (623): CLDN4, PCDHB16, PCDHB10, MUC4, ICAM5, PCDHGA9, P4HA2, DCN, FMOD, MFGE8, CHRD, CDH13, ITGB8, PVR, TIMP1, S1PR3, MPZL3, AMIGO2, VIT, PLOD3, PCDHGB3, SLPI, CDH20, CD300A, COL13A1, COCH, FAT3, MARCO, TIMP4, PCDHB12, PCDHGC4, HSPG2, PCOLCE, SIGLEC1, CST3, SPON1, CRISPLD2, EDIL3, ADAMTS18, MMP16, SPINK5, CCDC80, APP, LYVE1, CLEC4M, HAS1, SPINT2, CD44, ADAMTS17, CEACAM1, PCDHA8, PTGER4, SIRPG, AMIGO1, CDON, PARVB, SDC4, MMP9, PTPRZ1, C1QTNF7, SLAMF7, CNTN3, LAMA3, COL5A3, OLFML2B, LTBP4, COLGALT2, CD33, NEGR1, AGRN, ADAMTSL5, ATP1B1, FCN2, ADAM8, PRDX4, JAM2, TSPAN8, PCDHB3, PCDHGC3, SMOC1, C1QL1, UTS2, PAPLN, TNXB, SFTPD, ADAMTS14, CLSTN1, FAT2, PCDHAC2, PCDHGB7, EDA, BCL2, ITGAE, COL5A2, DGCR2, TIMP2, ADAMTS6, SERPINF2, PXDN, BGLAP, NEO1, SPON2, RELL2, MMP17, BSG, APLP2, PGAP6, P2RX7, CPXM2, THSD4, PTPRU, CD47, PCDHA7, ITGB1, LOX, SERPINE2, MPZL2, FLRT2, CYP1B1, MIA3, PCDHB15, PDE3B, ICAM2, IMPG2, ITGA7, PTPRS, DSC2, FUT8, SIRPA, PCDHA12, CLDN15, CELSR2, PTK7, GPM6B, MMP28, PKN2, ITGA6, PCDHB7, COL4A1, ITGAL, TPM1, CD63, LOXL2, COL18A1, MMP19, PCDHGA10, CLDN12, PODXL, PCDHB9, COL17A1, HAPLN3, LRFN3, SIGLEC14, CD1D, FKBP1A, GSN, MMP14, CLU, ATP2C1, SCARA3, CTSB, ELN, A2M, KAZALD1, BCAM, NPHS1, PCDHA1, COL6A6, PCDHB6, ITGB3, PCDHGA4, PCDHAC1, NRCAM, ROM1, GPNMB, C1QB, CLDN9, ITGB4, CTSS, GP5, PLOD2, ACER2, PTPRF, FBLN7, CALR, AGT, MZB1, SELP, CXADR, POPDC1, SERPINE1, STAB1, ITGA2B, CTSK, LAMB2, ISLR, ZP3, COL4A5, FURIN, PCDHGA5, PDPN, ASPN, CADM3, PCDH18, DDR2, ADAM22, IGLON5, TOR1A, LAMA2, LOXL1, SERAC1, TIMP3, MGP, CLDN23, HSD17B12, ICAM1, COL6A1, SDC1, LMLN, ITGA4, NTN4, CD6, BMP1, MSLN, ITGA2, ESAM, CDH23, COL4A2, P4HB, MATN2, PLOD1, F2R, MUC1, ASTN1, MMP7, PTPRM, SRGN, NCAM1, DPT, PCDH1, COL7A1, PCDHA13, CLEC3B, VEZT, CLDN1, EMILIN1, LTBP1, ADAMTS15, SRPX, NID1, CD96, CD151, C1QA, ADAM9, EGFL7, PCDHA6, DAG1, MAG, PCDHGB1, CTSD, PCDHGA1, KLK7, NBL1, AMIGO3, NTM, CFP, NPNT, PKD1, PCDH19, COLEC11, PCDHB2, PCDHB11, ADAMTSL4, TINAGL1, ITGBL1, SERPINF1, SELL, PIEZO1, MFAP2, LPL, CRTAP, ADAM23, GPC3, CD84, PLAU, AZGP1, CLEC4A, BGN, CELSR1, TSPAN32, IGSF9B, S1PR2, CHST10, FCN1, CLDN22, PCDHGA12, PCDHGB6, ADAMTS5, CLDN11, CD99, COL3A1, ITGA1, COL9A2, COL26A1, CDH24, SVEP1, PCDHGB4, CNTN4, PCDH12, EMILIN2, SDC2, VTN, ASTL, PCDHA3, ADAMTS3, TPSAB1, PCDHA4, SDC3, B4GALT1, VMP1, ITGA5, FBN2, PCDHB4, ADAMTS1, TGFBI, KIRREL2, KLK6, IL1RAPL1, TSPAN4, PCDHGB5, SELE, STX3, ECM2, LAMB3, F3, SIGLEC10, GPLD1, ADAMTS2, PCDHGA11, ADAMTSL1, PRSS36, TRAM2, ICAM3, DSC3, C1QTNF1, CD22, CDH6, FAT1, SRPX2, GLG1, MMP1, CADM4, MFAP3, LGALS3BP, ITGAD, C1QTNF3, JAM3, LAMA5, DDR1, POSTN, PCDHA11, EMP2, SOD3, COL21A1, NT5E, CDH4, CPE, CD58, PCDHGA3, CILP, LRRN2, LEMD3, COL22A1, HSP90B1, ITGAM, GPC2, CLSTN3, OMG, CELSR3, NLGN1, BOC, CDH5, CNTNAP1, SCN1B, NCKAP1L, TYROBP, SCARF2, PCDHGA8, S1PR1, TNC, CD209, NCAM2, CD248, CLDN2, CLSTN2, CADM2, CHADL, CREB3L1, FXYD5, ADAM12, POMT1, LAMA4, CLDN10, NFASC, COL9A3, COL8A1, LTBP2, ADAM15, PCDHGC5, ADAMDEC1, HEPACAM, TENM2, MSR1, ENG, CLDN7, PCDHA5, LTBP3, NRXN3, NCSTN, MMP15, KLKB1, MFAP5, CDH3, PCDHA9, FBLN2, AEBP1, MMP2, SPARCL1, ATP7A, COL16A1, PARVA, NID2, EMID1, ITGB6, PTPRJ, RARRES2, FCER1G, CNTNAP3, LAMA1, CD9, ITGA3, ITGA9, VWA1, MMP24, SCARB2, PCDHGA6, SIGLEC9, COL5A1, CERCAM, VWF, SUCO, CD99L2, ITGB5, RECK, COL12A1, CHL1, C1QTNF5, ADAM10, FGFRL1, CD226, GPC6, LSAMP, CADM1, COLEC12, NINJ1, FNDC3A, PI3, LMO7, PCDH9, MYADM, OLFML2A, LAMB1, GP1BB, CTHRC1, CD164, CDH16, EFEMP2, SPOCK1, ITGAX, SMOC2, SLC14A2, CNTNAP3B, CDH2, COL4A6, ATP2A2, TFPI2, ADAMTS10, CLDN16, SUSD5, VNN1, DCHS1, ADAMTS12, PCDHB13, SCARF1, RGMB, APOE, CRTAC1, FCN3, SDK1, NINJ2, SPINT1, SPOCK2, CTSL, COL1A1, IGSF9, SELPLG, FBN1, MMP11, CD34, ECM1, COLQ, ABI3BP, EPCAM, NTN1, PTPN2, CASK, TENM3, PTPRC, P4HA3, CDH1, PCDHB5, SCARB1, PTPRT, LYPD3, L1CAM, MFAP4, PCDHGA7, PRSS1, SERPINA1, PCDHGA2, SPN, THY1, PCDH7, CLCA2, C1QC, VCAN, COL1A2, HTRA1, SERPINH1, PTPRD, LY9, F11R, PCDHA2, CLDN5, STX4, PCDHA10, FBLN5, CRISP3, DSCAML1, COL8A2, FLRT3, LAMC1, CDSN, CD93, SIGLEC11, PSEN1, ADAMTS9, COL6A2, MMP12, VCAM1, FPR2, TPBG, FAT4, CLDN6, DSG2, SBSPON, GPC4, PCDHB8, ANTXR1, CD2, PTPRK, CD72, ICAM4, HYAL1, PCOLCE2, WDR33, FBLN1, IBSP, CPZ, OTOA, ENTPD1, SERPINI1, NPTN, APLP1, CAV1, SIGLEC8, PCDHGB2, COL11A2, COL6A3, GPC1, PERP, ALCAM, PCDHB14, APOA1, LUM, ADAMTS7, ITGB2, CGREF1, CD24, FRAS1, SIGLEC5, ITGAV, ADAM17, CTSV, AJAP1, PRELP, CLDN3, GNE, ITGB7, SIGLEC7, ITGA11, PCDH10, ICOS, CDH11, ALPL, COLGALT1, FN1, COL15A1, SSC5D, LAT, CHI3L1, NLGN2, SSPN

Column: CTM2-11-e633-s001.xlsx-S14-Gene
Caption: analyses were performed as described, 25 , 39 using RPL27 for normalisation, except for NDUF**S2**  Tables S1–15  Click here for additional data file
Genes (92): C3AR1, HIF3A, FOSB, MSR1, SLCO2B1, AMIGO2, BTG2, OLR1, H2BC18, PKHD1L1, HSPA1B, GARIN4, MAFF, NFKBIA, CACHD1, PLEK, ZFP36L1, IRF1, RGS1, KRT16, CCDC180, C1QC, HSPA1L, FCGR2A, RHOB, FILIP1, STAB1, JAG1, HES1, GNLY, GADD45G, KLF10, BHLHE40, LDLR, EBLN2, GRIA2, ANKRD36, CELF5, DDIT4, CXCL2, MFAP2, SPP1, SRGN, UPP1, HAVCR2, NPAS3, LSP1, TCF23, ZC3H12A, APOC1, GADD45B, RERG, FCGR2B, PTAFR, CSRNP1, ERRFI1, SLC25A25, IER3, DUSP1, SPOCK2, ADGRF4, PPP1R3C, VSIG4, EDN1, DNAJB1, ITPKC, LAPTM5, PPP1R15A, CYBB, RHOV, PGF, JUN, ANKRD36B, ANKRD36C, CDKN1C, RNASE6, KLF9, SDS, HSPA1A, NPL, LTBP2, MS4A7, RASD1, TNFAIP3, FPR3, LRRC70, FAM184A, ZNF711, ZNF460, BOC, ZFP36, ABHD3

Column: CTM2-11-e633-s001.xlsx-S15-Gene
Caption: analyses were performed as described, 25 , 39 using RPL27 for normalisation, except for NDUF**S2**  Tables S1–15  Click here for additional data file
Genes (694): VEGFA, CRACR2B, PIM1, VWA1, FOSB, EGR2, EIF4E3, DUSP4, TMEM37, OSM, ICOSLG, RNF227, MMP14, SPATS2, CDC45, SNAI1, RNASE2, SLC46A1, SCIMP, PLK4, RPH3AL, EYA2, RASL10A, RAB38, ARL4C, GZF1, RBM15, OXCT2, PHLDB3, JMY, DAGLB, DNAJB1, RRM2, UPK3B, TNFSF15, WEE1, LIG1, HLA-DQB2, CD28, SLAMF6, KBTBD8, ARHGEF39, H2AX, SEMA7A, PIPOX, CERS4, RGPD1, MACC1, AMY1A, S1PR4, STARD9, BHLHE41, NCAPG, PALD1, TIPARP, ADAMDEC1, ARRDC2, ADAMTS2, PIF1, RGL3, CENPA, CCR1, PCNX2, DDX11, TUT4, PNPLA7, MLC1, RFLNB, ORC6, CYFIP2, GIMAP5, NR4A1, ORC1, PER3, DOCK1, TPM2, BCL2, PLCG1, MROH6, RETN, OVGP1, ZNF331, SCNN1D, BHLHE40, CCDC34, MAD2L1, PCBP4, ANOS1, CYP1B1, GNA13, H3C10, MEX3B, TNFSF9, LYNX1, STIL, FOLR3, PELI1, HMGB2, SESN1, AMY1C, ERRFI1, GPR141, RASD1, EMP3, WDR27, CKS2, FAM110B, NUF2, EME1, WDR62, CCDC78, BUB1B, NOXA1, CDC20, UAP1L1, NFE2, CSF2RA, CLDN1, UHRF1, COL9A2, MEGF6, GINS4, KIF3C, FAM20A, TAGAP, ACKR3, SAP30, H2AC19, CD72, DUSP6, AURKA, GSDME, CHMP1B, BIRC5, ZFP36, ADAM8, SKA1, ANKRD9, CAPN5, GOLGA6L9, TOP2A, KDM6B, GRIN3A, ARG2, PPIF, RASGRP3, PTGER2, SLC24A4, KIF21B, CENPK, STAG3, H3C13, GPBAR1, FCN1, AURKB, FOXM1, MELK, TBL2, SLC9A7, PKMYT1, EPOP, KDELR3, CCR2, ITGAX, H2BC5, H4C5, GLT1D1, DOK2, RASSF7, SERPINE1, CDT1, CEP55, DTL, ARHGEF12, EIF4A3, IQGAP3, ADIRF, MREG, FRMD4A, PIK3IP1, VCAN, JUN, GSTM2, GOLGA8A, CCL17, WFS1, ECHDC2, NKX3-1, FANCD2, HSPA1A, PLEKHG2, CD14, RGPD2, DEFB1, VASH1, RGS4, SCN1B, AQP1, OLR1, CPXM1, SERPINF1, SLC27A5, CIART, USP36, P2RX1, NHSL1, TLR10, P3H2, SHROOM1, B3GNT5, CR1, MLPH, FCN2, TFRC, PLEK2, FAM111B, MCOLN2, CORO6, BUB1, CD80, KIFC2, EXO1, NRARP, CLEC10A, MST1, MPRIP, SLC2A3, CLSPN, IFITM10, FZD5, NEMP1, CCR5, SYT6, GMNN, PLPP1, DHRS9, CD36, WNT5A, S100A8, DENND2B, VSIG4, RMI2, CCL5, AMPD2, NR4A2, HJURP, RNASE3, TNRC6B, TNF, CDCA7, DLGAP5, CHD7, AMT, ITGAD, TROAP, ATAD2, MAPK12, PLCXD1, MAP3K7CL, SLC20A1, ESPL1, TMEM44, GOLGA8B, CCNH, KIF2C, SKA3, SHCBP1, REXO5, SRGAP3, LMO2, CKAP4, DNA2, CHD6, NR4A3, RAD54L, FOXC1, H2BC11, AMY2B, TRIB2, RGS1, PRDM1, PLEKHH1, NCAPH, CENPU, CCNB2, POGLUT2, PDCD1, ALPK3, TYMS, ACVRL1, GOLGA6L4, GGH, GIMAP7, AQP9, AKR1B1, ANKRD36B, SPATC1, HAGHL, ENO3, ALOX5AP, PKIB, CERCAM, EPHB3, SEMA4C, WDR91, CCL2, MPO, ZGRF1, TGFB2, IL1A, FNBP1L, ADCY6, MFSD2A, TAMALIN, MMP2, AHDC1, ZEB1, SIPA1L1, HLA-DQA1, H2AC20, DUSP2, H2AC21, SLC2A14, ITGB3, NDRG2, ICAM1, TMCC3, KIF23, RTTN, HMGB3, POLQ, ATF3, TMEM150B, NEK2, KCNQ3, STMN1, C3, CDR2L, SH3BP5, CDKN2A, MACROH2A2, ZNF141, RNF208, MELTF, MND1, GAMT, RND1, ASNS, RGS10, SLC4A7, SAT1, ANKRD24, GIMAP1-GIMAP5, AZIN2, TSPAN33, AMY1B, GEM, PPP1R13L, VNN1, IGF1, CLEC1A, CDK1, SERPINF2, ALOX15B, INSR, ANLN, GPR132, CEP152, ADAM28, CYP27A1, HSD17B14, EGFL8, TARBP1, CDCA2, PNRC1, SNX25, USP13, OXCT1, E2F8, LYVE1, CEP68, SPSB1, ST3GAL4, SIAH1, LILRA1, LPL, NDC80, PDGFB, CCDC80, BLVRB, FMNL3, PTTG1, SNX7, TNFRSF8, KLF2, CDCA5, LIF, STARD5, LPIN3, PLAU, SLAMF1, CDKN2C, LILRA5, PLEKHH3, ZG16B, VTN, PLPP3, SIGLEC8, S1PR1, CDRT4, SOCS1, PHLDA2, RCAN3, TACSTD2, IER5, MACROD1, TBC1D4, BAG3, CARD11, ITGA6, BST1, CHEK1, SPIB, C4BPB, NIPSNAP3B, CDCA3, HLA-DQB1, NEIL1, KAT6A, CMKLR1, SPAG5, IL1B, GPRIN3, HSPA1L, CTSL, MSH5, GKAP1, CCDC88C, SLC35F2, CLEC5A, MKI67, ZC3H12A, ICAM2, CLDN7, KANK1, RAB3A, IFNLR1, ROBO3, FPR2, HK2, KLHL24, IGFBP4, CHCHD6, CFP, MCEMP1, RBP7, ANKRD36, HTRA1, PRC1, TMEM54, NFATC2, PRXL2B, PPP1R3B, H2BC18, HLA-DOA, MARCO, IRF4, MLXIPL, ISYNA1, PMEPA1, EMP2, CLN8, DUSP10, E2F1, SYT17, ANKRD23, S100A13, CFD, G0S2, LTBP3, PRKCH, SLC17A9, CHTF18, MEIKIN, DBP, LRRC39, HAPLN3, CENPF, SH3PXD2A, HK3, KCNN4, GLIPR2, KIF15, GPX7, SLC2A1, FN3K, GPR65, SOX12, TLR3, CD52, BATF2, S100A9, CTNNAL1, H2AC8, DRAM1, GPC4, RTL5, FOLR2, TEDC2, ZNF30, CDK18, TPPP3, GOLGA6L10, FBP1, ECHDC3, CIITA, TPX2, OLFML3, RNF144B, P2RY2, UBE2C, KIF11, ZNF334, PDGFA, NIPAL4, CBFA2T3, CHRNE, H2AC18, SLC7A5, DEPDC1B, GIMAP6, PALM2AKAP2, RHOH, RNF141, PROCR, PFKFB3, ARC, PAPLN, PABPC1L, COL27A1, INSIG1, MAFF, PLD2, ASGR1, PMAIP1, RAC3, MB21D2, OCIAD2, CTSV, CDC25C, SPINT1, MINK1, MROH7, UNC5B, PCLAF, TP53I11, ZNF618, RLF, FILIP1L, CKAP2L, RAB17, SPECC1, CCDC40, FARP1, HSPA2, TNFRSF11B, CIT, RASGRP2, ALDH7A1, SLC16A10, AXL, SIK1, GADD45G, GALNT12, SERINC2, TSPAN15, KIF4A, RGL1, FANCA, PAPOLG, ZNF367, DTNA, CD83, VSIG10, KHDRBS3, SEC16B, TMEM255B, FANCI, JAG1, MPHOSPH9, LAMP3, PECR, PFKM, PELI3, SLFN5, GCNT1, CYP2S1, TTK, GADD45B, SLC25A4, ATAD5, RASAL2, FKBP5, CCL22, H2BC17, FGD5, FSCN1, ZFAND5, GPR183, CTSF, MYBL2, CYB561D1, PCGF2, MYD88, DDIT4, HAMP, ZNF609, ITPR1, HELLS, IRAG1, GARIN4, KIF18B, CCNE1, TPD52, TANC2, CHKA, ADGRG6, L3MBTL4, RBP4, KLHL15, CDK16, PTPRM, CDKN3, EDNRB, MICAL1, MARCHF3, NET1, SLC46A2, CDCA8, GTSE1, SMC4, PPP1R15A, GPT2, GSTT2B, PRELID3A, ID2, VAMP5, PTGS1, SPARCL1, GIMAP8, PDE4B, CCL23, NFKBIA, POLR1F, LTBP2, CCNA2, CCDC146, SFMBT2, PPIC, ANXA8L1, HLX, LMNTD2, SLC19A2, LRFN4, RGCC, CD9, KNTC1, HSPA1B, KLHL6, TGM2, SLC1A3, FOSL2, H2AC7, EBI3, CAPG, TNFRSF21, STAP2, CD244, PSRC1, TNFAIP3, ZNF236, DOCK4, ANKRD36C, RGS16, TRPM2, M1AP, DNAJC12, KIFC1, NME8, ACP3, GSN, PRTFDC1, NUSAP1, HMMR

Column: CTM2-11-e633-s001.xlsx-S16-Protein
Caption: analyses were performed as described, 25 , 39 using RPL27 for normalisation, except for NDUF**S2**  Tables S1–15  Click here for additional data file
Genes (74): GRN, TNFSF13B, OGN, S100A13, THBS1, IGFBP5, TGFB2, ANGPTL1, IGFBP7, SEMA3F, SPARC, THBS2, FSTL3, CCL2, SEMA6D, PDGFD, CCL18, GAS6, ANGPTL7, SLIT3, WNT4, PTN, VEGFC, EFEMP1, WNT5A, EFNA1, EFNA5, FGF7, CXCL5, BMP2, MIF, CXCL1, EFNB2, IGF2, TGFB1, GDF15, MDK, IGFBP2, INHBA, SEMA3C, S100A6, STC2, IGFBP3, IGFBP4, GMFB, S100A16, HDGF, HSPA1A, S100A10, STC1, IGFBP6, FSTL1, SFRP1, PDGFC, CXCL6, FAM3C, THBS3, SEMA7A, CXCL12, ANGPTL4, SEMA3A, CSF1, THBS4, SLIT2, LIF, ANGPTL2, SFRP4, DKK1, IL6, CXCL3, CXCL10, HGF, EFNB1, SEMA5A
